Paper: PMC12026721
Source: Rummagene, which extracts columns of genes from supplementary tables. Genes are given as human symbols even where the study used another organism, and not in the table's order.

Column: genes-16-00461.nxml-Table_2-Gene
Genes (5): ACE CKM CTSG ID1 TEAD1
